Paper: PMC8897033
Source: Rummagene, which extracts columns of genes from supplementary tables. Genes are given as human symbols even where the study used another organism, and not in the table's order.

Column: mmc2.xls-Sheet1-Table_S2_Results_of_predictied_targets_through_SwissTargetPrediction
Caption: Multimedia component 2
Genes (2009): MPZL1, ERMP1, GRHL1, FGFR4, C1S, GCH1, KBTBD11, CDK5, ABAT, HMGA1, MASTL, ETFDH, ECM2, DIRAS3, FGL1, GLMP, ADH4, HAUS6, TOPBP1, SH3YL1, GZMK, CYP2R1, RABIF, GSDME, CYP1A2, MCM3, SMPX, EOGT, CD200, IRF8, DNAH14, ENTREP3, STIL, CCL21, SMYD2, SLC16A2, G0S2, APCS, PRIM1, ZC2HC1C, DEK, NDRG2, GLYAT, FBLN5, ACTL6A, AZGP1, PTH1R, SULT1A1, PLG, SALL1, GAS1, C12orf75, SERPINF2, SLC38A2, RHOB, BCKDHB, DCAF16, LYVE1, SLC16A10, SAC3D1, WASF1, SLC22A23, CDH13, RFC1, PAPSS1, MT1HL1, ZNF605, GABARAPL1, DNMT1, C1QTNF1, GABRB3, CDC20, GRAMD1C, BRIP1, MTFR2, ZFP64, NSMCE2, S100P, MRPL13, ACTG2, MACROD1, HOPX, FOLR1, KRT23, RAD51C, MTHFD1, ZWILCH, TMEM237, ACADM, SULT2A1, ALDH2, KDM5B, SINHCAF, CFHR2, SLC39A10, ELOVL7, TUBE1, FZD6, IKBIP, C9orf72, THBS4, SIPA1L2, TMEM267, HNF1A, ORMDL2, CD14, THSD7A, UBE2Q1, ENPP5, RRM2, MNS1, NR1H4, LIPG, ZFPM2, SLC17A3, IGF2R, FGA, SERPINI1, ABCG2, HGD, FNIP2, KLHL29, LGR5, NOAZFP, SAMD5, CDH19, MCTP1, ENPP4, ACSM5, CLEC4G, TNS2, KAZN, PON1, ROBO1, FCN3, HTATIP2, RNF213, TTL, SERPINA7, CYP17A1, MRPS17, ACSL4, RBCK1, GPAT3, ACSM3, C4BPA, SRXN1, IMPDH2, EML6, SLC25A25, ANO10, MFSD2A, KATNB1, NR0B2, POLR3C, CYP4A11, PSMG3, NEMP1, PAQR5, CYP4X1, PRC1, ZNF431, MAGEA12, FOXM1, PIGU, PSMD10, CORO2A, LARS1, ANKRD39, C5, FAM13A, NAMPT, BUB1, MMAA, ABCC9, ADAMTS1, GNAO1, BDH2, IDI1, TARBP1, CTNNA3, TPRKB, AFF3, LSM2, FNDC4, SLC17A1, MT1H, LMNA, OPTN, CAT, CAPN2, ALDH4A1, PARP1, ACMSD, LRG1, ADAMTSL2, RASEF, APOBEC3G, TSLP, HMGN4, CDC14B, SLC16A4, GDA, GLRX3, SMARCC1, ETNPPL, DROSHA, GNPAT, GNE, MAP2, CPED1, SLC35D1, INMT, PROC, GSTZ1, ACBD4, NEK7, SLC39A14, SRD5A2, AP3M2, ADI1, MELTF, ODAM, SPIN4, CYP4F2, CD4, ERRFI1, VPS72, EFCAB11, GGT5, TTK, SPARCL1, OLA1, DUSP10, ARHGAP18, CPE, MAPK9, ARHGAP11A, CXCL5, IL1RN, CETP, IL32, HOGA1, C11orf96, PRAG1, NPY1R, HP, FMO1, MPEG1, SERPING1, HSD11B1, METTL21A, SMYD3, COL21A1, DCDC2, IYD, C7, PPOX, TPM2, COCH, WDSUB1, OSBPL3, PCDH17, CTHRC1, PHYHIPL, TCIM, NUSAP1, ENO3, SFN, TTC38, CSF1R, C1orf198, TTC13, CAPG, SPATA6L, FETUB, CLEC1B, CCT2, HAMP, BAAT, SERPINA10, VIPR1, IGFALS, RFXANK, F13A1, GADD45G, MGAT4A, NKD1, SNRPE, PAPSS2, SRGAP1, COL15A1, ANGPTL6, GLUD1, HSPA14, ACSL5, MAN1C1, OLFML3, CIART, COLEC11, BCAT1, SACK1D, FRMD4B, SMAD6, UGT2B7, BICC1, ZFYVE26, CYP4F3, DLC1, TERT, ADAMDEC1, IGF2BP3, TMT1B, SLC51B, TMEM9, MCM6, LANCL1, CYB5D2, CHI3L1, SLC19A3, EPHX2, PCOLCE, PXYLP1, TJP2, GK, PIGR, SPP2, ADCY1, GPR160, BASP1, ALDH5A1, SLAMF8, STAM, SARDH, KDM8, H2AC6, CYP4F12, SLCO4C1, HSD17B13, SLC39A5, CYP3A5, MST1, ONECUT2, RELN, SMARCA4, IGFBP3, FIGNL1, E2F3, ANKRD27, HAAO, ELOVL2, AASS, TMSB10, RPS6KC1, ASPSCR1, LILRB5, EIF5A2, WWC3, TULP4, IER2, FAS, GLS2, CBR4, CENPE, ENAH, SPIDR, LSM4, THBD, PAPLN, NR4A2, PGLYRP2, APOBEC3B, TBC1D20, TBC1D7, IGH, PXMP2, PBLD, DIO1, FRAS1, RAB17, TMED3, H2AX, CRHBP, RALA, IPO9, PRKDC, SOBP, GAREM1, HIP1, CEBPD, F11, FBXO32, ARID3A, ST3GAL6, PCLAF, MMP9, PSPH, TYMS, NOTCH3, KLHL15, PLIN1, RNASE1, NEDD4L, CDC123, COX7B2, AGXT2, ANGPTL3, ZFP1, WASHC2C, CENPU, GINS2, MOGAT2, A1BG, LYZ, SLC22A1, NUP62, EHF, STEAP4, PEMT, GBA3, FAM133A, ZNF101, ZNF738, LIFR, IFI44, INHBE, PDGFRA, CDKN2A, SORBS2, HOOK1, CARD16, AJUBA, FERMT1, PDK4, MCM4, RNF125, GOLT1B, GPR146, SPATC1L, ACACB, CCT6A, SPINK1, RASD1, MZT1, C8A, SSTR1, CYP26A1, LDHD, H2AZ1, JAZF1, FAM111B, C1orf162, SUCO, MOSPD1, LEF1, C9, MME, LAGE3, RFC4, ESR1, ASRGL1, SPNS1, PPP1R3B, GNB5, JCHAIN, ACSM2B, GOT2, SLC22A15, PCNA, MARK4, TNFRSF10D, HSD17B2, TLR3, SEC14L4, CDO1, GLS, NAA40, KIF18A, FAT1, CENPK, UHRF1, LPA, ANLN, RAB27A, SGO1, HPX, PLPP3, CCN1, CD69, COL4A2, PON3, FPR1, ACSM1, APOA1, SLC25A18, DAP3, KLRB1, CYREN, CD24, COL8A1, TMF1, AHSG, ARID1B, ZNF57, C17orf75, CENPL, IRAK1, NNMT, ZNF468, DMGDH, FGF13, TTLL4, UNC93A, GPSM2, MAP7D2, CHML, KRAS, ZC3H13, ACBD6, SLC1A4, SLC22A7, CXCL14, EEF1E1, LAP3, EFEMP1, SPDL1, ABCB1, CXCL9, PSMB9, IDNK, CDCA3, CHRD, CP, FCN2, SLC13A5, PANK1, DUSP6, MASP1, KNL1, BAG2, CCNA2, TTR, SLC9B2, ATF5, FAM180A, ZNF623, JCAD, PAGE4, HMGCL, PLK1, MOGAT1, USP1, MGST1, ACAA2, BGN, CDC25C, SLC47A1, YWHAH, LIPC, COG2, HSPA13, DNAJC12, ADSL, FLRT3, ABCB11, PLIN2, IFI27, SUCLG2, RAN, HBB, GMPS, AKR1C3, MID1, SLC6A16, SATB1, PRELP, CANT1, CDC7, ARHGEF37, KLF4, HAT1, ID1, MFAP4, APC, RPL39L, SERPINC1, MYO10, GPSM1, GYG1, SPARC, ELOC, GREM2, NGFR, CD81, SLC26A2, RAB3B, SULT1B1, NUDT6, SOCS7, BHLHE40, AKR7A3, ALDH8A1, ADH6, YPEL2, FYB2, ALDH3A1, MAT1A, RND1, EHD3, WDR12, TUFT1, MAP3K9, VCAN, RMI2, DUSP5, GOLPH3L, MASP2, CNKSR2, SLC1A2, FBN1, NPC1, RDH16, AFM, DNALI1, SPRING1, GJC1, ERICH5, SCRIB, FTCD, SKA2, BPGM, EPPK1, HLA-DRA, ZNF512B, LYPD1, CBX5, CD58, COL4A5, NDRG1, GPATCH4, KIF3A, FNBP1L, SPRYD4, DPYS, CBS, CLDN10, SOCS3, SEPTIN4, SNAI2, TBCE, FGL2, INTS7, SLC25A27, TXNRD1, PTPN14, COLEC10, ANKRD37, MKI67, BIRC3, TMCO1, ACLY, CSRP2, BHMT2, PLA2G4C, DMD, FEZ1, PSRC1, METTL5, UBE2S, DR1, HIC2, CCSAP, SMC4, PKN1, ABCA6, SLC25A47, HAL, TM4SF1, ITIH4, GBP2, STAB2, HRAS, PHGDH, TMEM100, APOC3, PPBP, RASSF3, CLTRN, HKDC1, CTNNB1, SLITRK3, NEU1, REXO5, CAP2, ZBTB41, TCEAL9, SHCBP1, DTNA, SLC9A6, TENM1, H2BC21, TMEM209, MGP, CAMSAP2, RSPO3, GSTM2, SQSTM1, FAM110C, HJURP, LUM, TOMM40L, XPOT, NCAPG, MYLK, PDCD2, SULF2, FBXW2, FYN, BLVRA, SMC2, VSIG10L, TGFB2, NHSL3, HDAC6, MYL6B, MEP1A, IQGAP3, HADH, PLP2, NUF2, UBAP2, PCSK6, FMO2, RORA, RBP7, PNMA1, INTS8, MPV17, EFNA4, BROX, TRNP1, ABCC10, KCTD6, HAUS3, SCAMP3, P4HA2, TDRKH, C21orf91, PTPRC, TOMM20, AQP9, SLC27A5, CKS1B, TM6SF2, UPF3B, RBM24, PXDC1, LAPTM4B, CDK7, HYAL1, HLA-DMA, MPC1, UROC1, SGMS2, ORM1, ZNF595, CNTN3, F9, FANCG, SLC6A8, XPR1, PTPRB, UGT3A1, FAM3B, CSE1L, C1RL, NIPSNAP2, MIS18A, ATP9A, MAGI1, NABP2, TPGS2, RRAGD, PLA2G2A, DNAJC9, ENPP2, CCNB2, SEC24B, EHMT2, TRIM11, AGXT, RP9, SLC37A4, GPC3, FCGR3B, HSPH1, JRKL, CYP2B6, ATG10, THBS2, NAT2, COL5A3, UGT2B28, CASP8, NFIL3, HLTF, IL10RA, OIP5, SLC28A1, UBE2Q2, AFP, PRKAB2, CFI, UBQLN4, FGG, MRO, EBF1, MUC13, IQGAP2, CDCA5, LCAT, MECP2, CYB5A, SERPINA11, ACAA1, FBLIM1, ADGRG6, NUAK1, KITLG, CCNB1, SCGN, SULT1E1, RMDN2, DTL, ME1, MS4A7, TMEM45B, TPD52L1, MRPL9, CRYBG1, MMP12, CDC23, MT1M, CDKN2C, PDZK1IP1, TTPA, ATP1B3, KLF9, ZBTB21, CYP2C19, TULP3, KNSTRN, DNAJC2, CXCL12, HMGB2, GBP1, H2AC8, RNF157, SETDB1, GRHPR, LGSN, TLCD4, FMO3, CYP3A7-CYP3A51P, ACBD3, VMP1, KRTCAP2, GDPD1, MRPS23, LHX2, RANBP3L, SLC25A43, CITED2, DUSP12, CHST4, COBLL1, SLC25A20, CDK4, SLCO2B1, MATR3, GRAMD4, C1R, ADRA1A, STIP1, TACSTD2, COL6A2, NSUN6, MND1, IDO2, SF3A2, PRCC, GLYATL1, PDLIM5, NDRG3, PROZ, CAPN3, ZNF618, FAXDC2, MLLT11, MLYCD, ABCG1, ANXA2, CD34, MAPRE1, NR1I3, ACACA, ODC1, TP53I3, LAMA3, CDCA8, ABHD2, SLC6A13, AURKA, TUBA1B, OIT3, FLAD1, NADK2, MCAM, ILF2, IGSF3, FREM2, NTN4, PSMC4, SERPINA4, C8B, OLFML2B, FABP4, SERPINB1, HSPB1, SLC29A1, ZGPAT, CLIC1, AADAC, ALDOB, CTH, SOWAHA, CDKN2B, DKK1, FMO4, SERPINA1, KLHL2, CYP39A1, CKAP5, TAT, TSPAN8, GJA1, UCHL5, RGS10, ABCC6, BST2, C8orf76, ATIC, UNC119B, KIF2C, COA6, LPGAT1, XPNPEP2, SFRP1, SELENOM, CNGA1, COL1A1, RFC3, PEG10, LEPR, PPM1E, PLOD3, RUSC1, STX6, SF3B4, SLCO1B1, LAMC1, HAUS1, SLC10A1, STEAP3, NCAPG2, KLB, ADH1A, CPEB3, TAGLN2, NUP205, ANKRD55, TUSC1, GNMT, CDHR2, AUTS2, PLVAP, DAO, DEFB1, TIGD1, GPR158, GNPDA1, SLBP, PLCB1, HGF, MICB, KIF2A, IGFBP1, NUP107, TAPT1, MARCO, RAB26, PSME3, CPN2, ARFGEF3, CCDC34, GLA, KIF18B, ARHGEF26, PSMD4, PFDN4, UTP25, GPT2, RAMP3, PTGS2, LBP, RFC5, MCM2, SLC41A2, ARPC1B, CDC37L1, IGFBP4, PPP1R16A, FAM169A, TACC3, SULT1C2, TSKU, PDGFC, ADIRF, MCM8, KIF14, PDGFA, SHBG, PODXL, SSR2, KCNE3, FXYD1, CDIN1, RGN, TP53BP2, ASGR1, ACOX2, MYOF, S100A8, CYP2C8, KIF20A, SPC25, NAT1, CYP3A43, CCL4, TINAG, PRG4, APOF, ZSCAN31, PRUNE1, BORA, SLC17A2, NMRK1, ACSL1, OXLD1, CCND1, EDIL3, PROS1, RBBP8, KHDC4, ABLIM3, SEC14L2, SQLE, LGALS4, PZP, REEP6, ANP32E, TMEM45A, IFITM1, ASPDH, BARD1, ABCC4, ISG15, SULF1, PROX1, SAP130, PCK1, ANGPTL4, PHYHD1, COL5A2, EGR3, FAM149A, FOXP2, CRYL1, SLC6A12, MRPS21, GPM6A, FKBP11, A2M, S100A10, PPP1R1A, CTSC, ZG16, HCLS1, COTL1, PEG3, TRPM8, DHRS1, SCPEP1, LGALS3, LSM11, ACOT12, MELK, TRIM69, CFHR5, TLCD1, CA12, TIAM1, MYO5C, ITIH1, STC1, PRAP1, MRE11, IL1RAP, IFIT3, ASAP1, RFX5, PIK3C2G, ASPH, AVPR1A, TTC36, GTSF1, COMT, RCL1, PLAC8, CENPF, CDC25B, ZIC1, HSD17B6, GSTA4, CRP, ASAP2, MCM7, NTAQ1, FAM13C, EXPH5, ADAMTSL3, NR3C2, UGP2, SMC3, TKFC, FOXO1, LONRF1, WFDC1, ACTA2, ALDH1B1, LRAT, ITGB3BP, MT1E, LAMA4, NUP43, FDPS, AKR1C4, NEIL3, PTPRD, SOX9, MAGEA1, GNAL, BCHE, P2RY13, SRPX, RRM1, EVA1A, HNRNPR, CYSTM1, EPCAM, COL6A1, IGF1, CBX1, PIPOX, UBAP2L, EME1, ITGA2, GEM, ZMYM1, ANG, GPNMB, ESM1, PTTG1, LARP1B, CDCA2, MRPL42, NRAS, MRAP2, BMP5, MFAP3L, CLGN, THBS1, SLC38A4, RETREG1, LCN2, MAPK1, TRIM22, SERPINB9, ANTXR2, PAMR1, MARCKS, GCGR, MT2A, CISH, BTG3, SKP2, DNAJB6, GPRC5B, FNDC5, SLC44A5, PIR, CCL19, CDCA7, EVI2B, SRGN, MTMR2, RGS5, ERLIN1, CDK1, CYP2A6, H3C2, MMD, RASSF4, NSD2, RIT1, SELE, EPDR1, COXFA4L3, TEK, DSE, CYP2C9, TBC1D31, KIF23, MLIP, SRD5A3, PALM3, GCKR, CYP1A1, TPR, E2F8, AXL, MPDZ, SUV39H2, HAGH, TNFSF14, SIGLEC1, MSH2, TPM1, TRIB1, KYNU, EIF2D, DLGAP5, GJB2, EEF1A2, EPB41L1, UBA2, GLUD2, VNN2, SORL1, RNASE4, PDGFD, ACADS, NPC1L1, SKAP1, ALDOA, CYP2A7, KCNJ2, IER5, ASS1, TPPP2, TRAF5, CPD, JPT1, KCND3, SPAG5, DNASE1L3, SLC3A1, PACC1, PCSK5, CXCL2, PHPT1, NPNT, GIPC2, DBF4, MAD2L1, KDELR3, RAD51AP1, SPAG4, EZH2, PTEN, FOXQ1, KIF4A, FAAH2, ID4, IMMP1L, BMP10, HEATR1, CYTIP, CCT5, CASP2, CENPI, AR, NIN, LIN28B, SLC25A15, CKAP2, WDR72, DTYMK, GPLD1, GADD45A, AXIN1, TIPIN, CFH, ADAMTS2, NR1I2, MT1X, C8orf33, CYP8B1, PEA15, NPW, PCK2, HPR, SESTD1, BHMT, IL33, TSPAN12, BEX2, LMNB1, CDK5RAP2, KLHL12, UGT2B15, CNDP1, ARID2, RNF187, CENPQ, TDO2, ECHDC3, WASHC5, FANCD2, EGR2, SGCE, SSX1, CYP2J2, DLG5, RMI1, GALNT10, RHNO1, ARRDC4, NCAPH, ITGA9, CCNE2, DEPDC1B, APOA5, GSPT2, POGK, TFRC, RAB29, LAMP3, NAAA, FHL2, DSTYK, VIL1, FOSB, PLGLB2, GM2A, SLC1A1, CXCL11, FGFR2, UTP18, THRSP, SLC7A1, ABI3BP, AIDA, DKK3, C1QA, MSTO1, PSD3, PTGIS, EPB41L4A, NRCAM, LST1, SERPINE1, CLN3, RNASEH2A, VARS1, PRODH2, HS3ST3B1, TUBG1, APOL1, CCL2, VSIG4, SNRPB, ITGAV, TASOR, ENPEP, ACADL, GARS1, SEPTIN8, MAP1B, FHL1, CBX4, KPNA2, BBOX1, PDE11A, JUNB, C2orf68, ZBED8, HSP90AB1, CES1, SORT1, CA2, PPARGC1A, ISG20L2, SACS, PGP, NEK2, MXRA5, AMDHD1, SPA17, AURKB, ZWINT, DEPDC1, LYRM4, GYS2, EFHD1, NVL, STAMBPL1, OTUD6B, SELENBP1, KCNJ8, TUBA1C, DCAF4L2, PAIP2B, DNAJC6, FABP5, OTC, ADSS2, PRLR, ARMCX3, CYFIP2, TFR2, PLXNC1, HHIP, CKS2, CPS1, CLEC4M, MAGEA6, ID2, PARD3B, TRIM16, CEP152, PRXL2B, UXS1, SLC25A51, XDH, TK1, PRTFDC1, CCDC3, CST1, ABCA9, FAM222A, CCL16, SWAP70, ADGRG7, CLYBL, RBM12, HRCT1, SYBU, FAM151A, COL2A1, CHD7, GOLM1, HSPA4, PKM, SLPI, DUSP1, CSAD, ADNP, CCDC71L, B3GNT5, HMGCS2, SLC44A3, FAIM, EMC2, SRD5A1, CCT3, CSTB, RNF152, DPT, MMUT, DESI2, TBC1D16, PALLD, GPX2, SULT1A2, MDK, CCL18, CDCA7L, SDF2L1, TOX3, CMPK2, CEP41, RBM3, ADK, TFPI2, GCDH, DCLRE1B, LY6E, PRMT3, GORAB, KIF15, ANKRD29, CPT2, UBD, ADH1C, UGT2B10, SLC51A, CLRN3, GINS1, CCR1, IGF2, PDE7B, CXCL10, ART4, MYC, FASN, CDKN3, FGB, SPP1, GMNN, CENPM, RIPOR3, RBP5, PDE7A, GPD2, PIGC, P3H4, DCXR, OXT, UBE2C, PPP2R2A, LIME1, HSPA2, DEPDC5, STARD5, CTSO, CFTR, GNA14, IRX3, AKR1D1, C1QB, FOS, ANO1, BIRC5, MYO1F, ANTXR1, NIPAL2, BDH1, HGFAC, PTGR1, CDC6, PGM1, TRIM37, TRIM32, TBXA2R, MRC1, RAB11FIP1, ASPN, MRS2, CD5L, SANBR, MAGEC2, AVL9, VBP1, TOR3A, PCOLCE2, TMPO, IVD, ZFP62, N4BP2L1, TMEM131L, GPHN, ASL, RCN2, VPS13B, GADD45B, CEBPA, CIDEB, ACADSB, GASK1B, PARP12, CCNG2, PLPPR1, GOT1, ARPC5, ADH1B, ISX, VRK1, AOX1, SFR1, ATP6V1C1, NUP155, SIGIRR, STAT4, AGL, DHODH, MET, PPP1R9A, PLAAT3, MCM10, SYNE1, CCL20, BTBD3, FCGR2B, LDLR, ENTPD5, FBL, MBNL2, HPGD, MID1IP1, CCL5, POU2AF3, SMOC2, PAFAH1B3, B3GALNT2, ECM1, ADA, NECAB3, ANK3, RND3, TSC22D3, PRKAA2, GAS2L3, MECOM, CDHR5, CREB3L3, CFHR4, TBX15, BCO2, TMEM68, VNN1, OGDHL, NFE2L2, HMMR, TOP2A, SLC22A10, STK17A, LECT2, VPS45, IL18R1, DLK1, SACK1H, CAVIN3, GRK3, RAD21, HDAC4, CNOT6, RCAN3, DYRK2, STK39, ADGRV1, HLF, CRISPLD2, CYP2C18, CCDC198, EGR1, RARRES1, FAM50A, PKHD1, CKAP4, FAHD2A, FLVCR1, POLE2, ZEB2, AGTR1, ECT2, FAM171B, SOCS2, NXT2, POLA1, KLF6, CSRNP1, ZNF260, PRKAR2B, CD1D, INHBC, KLKB1, S100A12, RTP4, POSTN, BMPER, COG5, LURAP1L, PTK2, SYNJ2, SDS, PHLDA1, EPS8L3, PLEKHF2, RIDA, UQCC6, UBE2T, C5orf22, TXNDC9, PIEZO2, NCOR1, STAB1, ITGA6, ABCB4, SLC38A6, VAMP5, ARMC1, HEY1, ECHS1, PSAT1, EPHA2, ASPG, KIF11, MBL2, TRIM71, ADRB2, F12, CCBE1, RBMS3, C3orf85, DNMT3A, BAIAP2L1, RCAN1, RRP15, RAD54B, TRIM50, SLC46A3, RAP2A, CMBL, SPATS2, SRI, F8, YWHAZ, FRZB, ILDR2, TP53, SERPINE2, PAG1, GK3, NME1, TKT, NDC80, LEAP2, CXCR2, NT5DC2, ALDH6A1, SOX4, KHK, PTPRS, QDPR, FAM216A, CFP, TPX2, SMIM24, CPSF6, MTTP, MS4A6A, OAT, ANXA10, ACAT1, ACADVL, HAO1, CTSA, ATF3, NR4A3, LRRC59, ARHGEF3, PIK3R3, NQO1, CENPW, NR4A1, UPB1, NUP133, MAP4K4, HRG, TIMELESS, TROAP, DZIP3, AACS, CES2, MGLL, LILRB2, NRBF2, ABHD6, MAP2K1, NUP37, ARK2C, FAH, IGF2BP2, LBR, EDNRB, TES, SYTL5, G6PC1, SLC7A11, MCM5, GPD1, GDAP1, CHD1L, NIBAN1, TRIM6, PFKFB1, EPRS1, HELLS, LRP12, CYP4A22, PDE2A, PLSCR4, DCN, GASK1A, PRELID3B, ARL15, ANGPTL1, CWC27, SAE1, MFSD6, GPR88, HS6ST2, CYP3A4, BLM, SNRPD2, SPRY2, ST6GAL2, INAVA, ASPM, LRRC1, DEPDC7, MCC, RRS1, SGO2, GMFB, CFB, HABP2, C1QC, SEPHS1, ZIC2, TNFRSF21, PDSS1, CA5A, GSTA2, CPAP, SLC4A4, CYP2E1, EPB41L4B, C17orf58, PIK3CA, C6, ZBTB16, SLC23A2, COL4A1, NOL7, DTX1, CPB2, SEPTIN6, LIN37, IFT81, VWF, DNAJC5, ESRP1, BUB1B, NCAPD2, TMEM65, LPCAT1, DHTKD1, SERPINA3, AZIN1, XK, TMEM106C, SKA3, ASH1L, NFKBIZ, CACYBP, DSN1, FOXK1, DONSON, ATAD2, TRIP13, ASPA, MTR, SLC27A2, ADAMTS13, TGFA, STMN1, NAV3, CDH11, SLC2A2, MYO5A, TMEM98, ALAS1, SLCO1B3, CUX2, ECHDC2, SAMSN1, F13B, ALPL, WSB2, SUZ12, TMEM47, AIFM2, CD163, LRP11, ZNF704, FBP1, MTHFD2L, TIMD4, HOMER1, DBH, GREB1, TUBB2A, ZFP36, FSTL5, KLF13, ETS2, CEP55, ZNF544, ALDH1L1, PHLDA2, COL1A2, TAP1, ZSCAN2, SLC9D1, IFT80, DCK, REG3A, PUS7, CTBS, PRP4K, EMILIN1, ABCC2, NUPR1, CD109, METTL18, SNRPD1, AQP3, IFI35, RBP1, ASNS, FAM220A, PSMD14, ITGB1BP1, NEB, POLR2K, ARG1, EPHA3, GHR, BHLHE41, IL13RA2, FITM1, ABCA8, SORD, PRKCA, PIK3C2B, AKR1B10, RTP3, SCD, RUNDC3B, CCNE1, LOXL2, TTC39A, KMO, STXBP6, ABCG5, HAO2, FEN1, MT1F, JAG1, CFHR3, ATP11C, ZNF551, KCNN2, SLC7A2, ADGRA3, KNTC1, TNFSF4, HPD, FABP1, MSRA, CALHM6, DDX39A, CYP4F11, SSUH2, MT1G, FUOM, EHHADH, BRI3BP, CYP4V2, G6PD, FIRRM, PBK, MBOAT1, RACGAP1, CNIH4, HMOX1, CPN1, CDA, ADAM9, AADAT, NPIPB15, TCF19, SIAE, TMEM38B, BLNK, FANCI, FOCAD
